Gene lists read by software from the paper's tables and supplementary files (Rummagene). Names were converted to human gene symbols, whatever the organism studied; row order is not kept.

Genes (33): AIM2 CASP1 CASP3 CASP4 CASP5 CASP6 CASP8 CASP9 ELANE GPX4 GSDMA GSDMB GSDMC GSDMD GSDME IL18 IL1B IL6 NLRC4 NLRP1 NLRP2 NLRP3 NLRP6 NLRP7 NOD1 NOD2 PJVK PLCG1 PRKACA PYCARD SCAF11 TIRAP TNF
Column: 41598_2022_13046_MOESM1_ESM.xlsx-Sheet1-Genes
Caption: Thirty-three pyroptosis-related genes were obtained from Ye’s reports (Supplementary Material **1**)  Supplementary Information 1

Genes (24): AIM2 CASP1 CASP3 CASP4 CASP5 CASP6 CASP8 CASP9 GSDMA GSDMC GSDME IL18 IL1B NLRC4 NLRP2 NLRP3 NOD1 NOD2 PJVK PLCG1 PYCARD SCAF11 TIRAP TNF
Column: 41598_2022_13046_MOESM4_ESM.xlsx-correlation-mRNA
Caption: the pyroptosis-related genes and pyroptosis-related lncRNAs was constructed to confirm their relationships (Supplementary Material **4**)  Supplementary Information 4

Paper: PMC9133103
